Paper: PMC3189114
Gene lists read by software from the paper's tables and supplementary files (Rummagene). Names were converted to human gene symbols, whatever the organism studied; row order is not kept.

Column: 1477-5956-9-54-S5.XLS-Sheet1-Unnamed_2
Caption: total of 18 groups of molecular functions were classified. The two most abundant include 2**5**  Additional file 5Supplemental Table 4: Classification of all identified proteins in mare follicular fluid using diverse proteomic approaches  Click here for file
Genes (96): ITIH2, KNG1, PLG, FH, ANXA1, GPX3, APOC2, INHA, ITIH4, C9, CFP, C5, APOD, APOH, SERPINF1, SEMA4D, VTN, SERPING1, FGG, FBLN1, LYZL1, F2, FETUB, CFB, SERPINA1, APOB, AMY2A, HRG, HTRA1, ITIH1, CCL16, SERPINA10, LRRC15, DPT, APOA2, PROC, MFAP4, FN1, LTF, HPX, FGB, EFEMP1, A1BG, CD14, ACTB, CRP, CRISPLD2, CLU, C8G, SNX1, GPLD1, SERPINA5, A2M, C4A, C1S, AHSG, HSPG2, PLA1A, CFI, RBP4, ALB, INHBB, HLA-B, THBS1, TF, HP, GSN, LCAT, AFM, FGA, C8A, AMBP, GAPDH, FCN1, CP, CPN1, GC, C1R, C8B, APOA4, F12, ECM1, DNAH7, AGT, F13A1, APOA1, MKRN2, LBP, C1QA, REEP1, PON1, TTR, SERPINC1, C4BPA, C3, F10

Column: 1477-5956-9-54-S6.XLS-Sheet5-Unnamed_2
Caption: were present in at least three out of four species. We also observed that **6**  Additional file 6Supplemental Table 5: Overview of all identified proteins in follicular fluid of four different species using diverse proteomic approaches  Click here for file
Genes (131): IGFBP1, APOA4, C1QA, LRRC15, AZGP1, REEP1, C5, GPX3, UCHL3, HSPB1, FCN1, SERPING1, C1R, HLA-B, ORM1, EIF4E, C1S, SERPINA1, LCAT, A1BG, F12, CP, HP, AMBP, INHA, CST7, NME1, AGT, FGA, CD14, GSTA2, C9, COL7A1, THBS1, SERPINC1, LMNA, APOH, FGB, VTN, SERPINF2, CPN1, DPT, C4A, AFP, PON1, HBB, CFB, CFI, FN1, LBP, HRG, CRP, SERPINA5, ZNF229, C4BPA, SERPINA10, HPR, TGFBR2, AMY2A, GCHFR, AHSG, HTRA1, ALB, DNAH7, MFAP4, SNX1, HPX, SEMA4D, ITIH4, C8B, C8G, CRISPLD2, F2, CFP, APOA1, LRG1, FETUB, CAT, APOD, TTR, APCS, RBP4, CLU, PROC, APOC3, ALPG, TF, F13A1, APOB, ECM1, PLG, LTF, CCL16, ANGPTL2, A2M, FGG, FCN3, APOA2, TPI1, SERPIND1, SERPINA3, FH, F9, HSPG2, APOC2, GPLD1, KNG1, F10, EFEMP1, MKRN2, C8A, GSTP1, AFM, ANXA1, LYZL1, FBLN1, GC, SOD3, ITIH2, ITIH1, GAPDH, LDHB, CFH, INHBB, SERPINF1, C3, GSN, ANXA4, ACTB, PDIA3, PLA1A

Column: 1477-5956-9-54.nxml--Gene
Caption: to enrich mare follicular fluid and 2D-PAGE was performed to visualize the proteins between **3**  Identified proteins of mare follicular fluid after enrichment by hexapeptide ligand library and separation by 2D-PAGE (pI: 3-10; MW: 10-200; silver staining)ACTALBAMBPAMY2AAPOA1C3CLUFCN1FGAFGBFGGFHGAPDHGPXHRGPSPSNX1UN
Genes (14): CLU, AMBP, APOA1, SNX1, GAPDH, HRG, FH, FCN1, FGA, AMY2A, ALB, C3, FGG, FGB
